Source: Rummagene, which extracts columns of genes from supplementary tables. Genes are given as human symbols even where the study used another organism, and not in the table's order.

Genes (5): LTA, STS, DOLK, ELANE, CALR
Column: bdj-12-e118487-s001.xlsx-data-Biogeographic_novelty

Paper: PMC10985403
